Paper: PMC12808541
Source: Rummagene, which extracts columns of genes from supplementary tables. Genes are given as human symbols even where the study used another organism, and not in the table's order.

Column: ioaf218.nxml-Table_1-Target
Genes (5): SORT1, NTS, NTSR2, NTSR1, GAPDH
